Paper: PMC10918494
Gene lists read by software from the paper's tables and supplementary files (Rummagene). Names were converted to human gene symbols, whatever the organism studied; row order is not kept.

Column: BLOODA_ADV-2023-011583-mmc1.xlsx-Sup_5-Supplementary_Table_5_List_of_known_or_putative_driver_genes_in_B_precursor_acute_lymphoblastic_leukemia
Genes (110): ERG, TRRAP, EP300, MSH6, LYL1, MED12, KRAS, NRAS, IKZF3, PAX5, RAG2, CSF2RB, IDH1, P2RY8, EZH2, PHF6, DOT1L, CCND3, CFTR, LMO1, PTPN11, NT5C2, RPL5, ADGRG3, VPREB1, FBXW7, BCL11A, IKZF2, CREBBP, PHF3, PTEN, BTLA, AKT2, PIK3CA, NF1, GATA1, NR3C2, USP9X, JAK3, PIK3CD, BMI1, RAG1, PBX1, BCORL1, GATA3, CIC, KDM6A, CDKN2B, SETD2, PDGFRB, CSF3R, MYB, PIK3R1, TBL1XR1, BLNK, IL7R, JAK1, ARID5B, CHD2, RB1, XPO1, BCOR, PIM1, CSF2RA, ATF7IP, ETV6, RIT1, LEF1, AKT1, FLT3, PRPS1, MYC, GDPD2, ASXL2, KMT2D, MPG, JUN, JAK2, MGA, BCL11B, ATM, SMARCA4, NSD2, SH2B3, CTCF, MSH3, BRAF, ZNF516, IKZF1, RUNX1, MAPK1, NDC80, ZEB2, NR3C1, CRLF2, ASXL1, GATA6, BTG1, LMO2, EBF1, ABL1, MTOR, MYCN, NKX2-5, GATA2, CDKN2A, WT1, TP53, IDH2, BTG2

Column: BLOODA_ADV-2023-011583-mmc1.xlsx-Sup_9-Unnamed_6
Genes (74): ZEB2, SETD2, PIK3CD, USP9X, ETV6, EP300, NRAS, MYB, TBL1XR1, ATF7IP, CTCF, MSH6, RAG1, MAPK1, MYCN, BLNK, IDH1, EZH2, IKZF2, IKZF3, JAK3, CIC, RUNX1, CCND3, CRLF2, CREBBP, PRPS1, CSF2RA, CSF2RB, KRAS, GATA2, RB1, DOT1L, PBX1, PIK3CA, RPL5, CDKN2A, MTOR, JAK1, ABL1, NR3C2, BCL11A, CSF3R, ATM, WT1, BRAF, ASXL2, BCORL1, PAX5, MYC, FLT3, PHF6, IL7R, PDGFRB, SMARCA4, TP53, ASXL1, AKT2, NF1, XPO1, PIK3R1, MGA, ZNF516, MSH3, KMT2D, PTEN, PTPN11, BCL11B, CHD2, GATA3, JAK2, ARID5B, LEF1, MED12

Column: BLOODA_ADV-2023-011583-mmc1.xlsx-Sup_10-Unnamed_1
Genes (71): CDKN2B, NKX2-5, RUNX1, XPO1, ERG, ATM, NSD2, EBF1, VPREB1, ADGRG3, CREBBP, WT1, BTG2, PAX5, PTEN, MTOR, RB1, SETD2, MYC, ABL1, MGA, ATF7IP, CFTR, FBXW7, MSH6, IKZF3, NT5C2, AKT1, PTPN11, DOT1L, RIT1, GATA2, BLNK, CSF3R, NF1, SMARCA4, ETV6, NR3C2, BCL11A, LEF1, PIK3CD, BMI1, MPG, BTLA, CCND3, IDH2, PBX1, EZH2, BCL11B, LYL1, RPL5, RAG1, CSF2RB, LMO1, SH2B3, RAG2, CDKN2A, IKZF1, TRRAP, TBL1XR1, PIK3CA, TP53, NR3C1, ASXL1, MAPK1, CHD2, EP300, CTCF, JAK2, LMO2, AKT2

Column: BLOODA_ADV-2023-011583-mmc1.xlsx-Sup_11-Unnamed_6
Genes (13): IL7R, KRAS, IKZF1, NRAS, MYC, JAK1, PTPN11, CREBBP, CTCF, FLT3, BRAF, JAK2, TP53

Column: BLOODA_ADV-2023-011583-mmc1.xlsx-Sup_12-Unnamed_1
Genes (33): RB1, ASXL1, NR3C1, BRAF, IKZF1, ATM, ATF7IP, FLT3, RIT1, KRAS, PTEN, MAPK1, CFTR, ETV6, EZH2, EBF1, NKX2-5, IKZF2, SETD2, ZNF516, MYB, TRRAP, NF1, CDKN2B, ABL1, CDKN2A, JAK2, IDH1, RUNX1, PAX5, WT1, VPREB1, TP53

Column: BLOODA_ADV-2023-011583-mmc1.xlsx-Sup_15-Supplementary_Table_15_Gene_lists_of_decreased_intron_retention_in_MLC_compared_to_non-MLC_or_normal_pro_B_cells
Genes (135): SEPTIN6, EEF1D, U2AF1, ETS2, OVCA2, TGIF1, ZAP70, GAK, IL17RA, LSS, SGK1, LMNA, FYRD1, ADAM15, CTSB, NIT2, MAPKBP1, REC8, TGFBR1, DUSP10, TAF11, CLK2, UBTF, GTPBP3, RAB24, PAM16, RHOT2, ARHGEF1, CD46, IRF9, FOSB, UQCC1, C20orf96, HSH2D, XRCC3, RASA3, AP4B1, SLC17A9, COCH, MMP25, CWF19L1, METTL17, TIMM17B, DTYMK, HAUS5, DUS3L, PIEZO1, B4GALT7, CD19, GABBR1, EPB41, CREBZF, MSL3, ADGRE2, CSTF2, MYB, HMGB1, SIAH1, TRIM25, SKP1, SRGAP2, MZB1, EXOC7, KLHL12, MLF2, STK17B, CLDND1, MRPL32, MTG1, NHLRC3, SLC25A14, DDX5, QTRT1, AGK, CPXM1, MTA1, GCA, CD83, RRP12, TCOF1, TAP2, RER1, GTF3C2, YPEL5, STAT2, CYBC1, COA4, RAB11FIP3, WDR6, SLC11A2, CBFA2T2, PRR7, NAGK, FOSL1, HNRNPD, IGSF6, BRAT1, SLC35A2, CARHSP1, ZDHHC6, HMGN1, RAB5C, PIKFYVE, OSGEP, UCKL1, EIF2B5, CDK5RAP3, LPCAT1, NDUFB2, RBM14, SDR39U1, A1BG, CLEC2D, ASTE1, SLC27A4, ITGAL, IDUA, GEMIN7, ASCC2, GNAS, LPXN, FLYWCH1, JUP, RAD54L, U2AF2, TAMALIN, HNRNPC, DRC8, CFAP410, YBX3, CD81, GEMIN8, ACADVL, CHTF18, RXRB

Column: BLOODA_ADV-2023-011583-mmc1.xlsx-Sup_15-Unnamed_2
Genes (757): YBX3, MIGA2, HMGN1, MICB, VILL, DUSP1, CDK10, MTCH1, GALT, MMS19, TMEM9, RPL28, SAT2, MXD3, FAM24B, SCARB1, SEC61A2, TTLL3, RABGGTB, ACADVL, GUSB, BRAT1, SYVN1, DMPK, PABPN1, SPATA20, LMF1, PAM16, CARS2, CTBP1, CSNK1E, FGD1, PRAM1, FKRP, TIAM2, ARRDC1, KIF18B, S100A13, LDB1, KCTD13, LZTR1, INSR, QTRT1, RHBDD1, TARBP1, GPM6B, GNB2, HSH2D, CPAMD8, NADSYN1, TMEM86B, NCSTN, TROAP, IPO13, SEMA4D, IFTAP, LPCAT3, CPAP, TMC6, LIME1, FBXO41, TMEM259, ZBED5, GPR108, ITGAL, DPAGT1, MYO18B, ZFHX3, CLCN7, ACADS, ATF5, ICOSLG, DUSP28, ATAD3B, CTDNEP1, CAPN3, BTN3A1, R3HDM2, SULT1A4, CALCOCO1, RBBP7, GGA3, RBM15, FAM120A, AGTRAP, PARP15, LPCAT4, D2HGDH, RAB3GAP1, ASB14, DPEP1, CELF2, GLYCTK, ANKZF1, CHKB, ZFP36L2, HNRNPA1L2, ZNF789, CPXM1, NGLY1, CFAP251, PTBP2, LILRB2, POMT1, SOD2, MUS81, TRA2A, ELOVL5, NLRC5, SUPT6H, SKIC2, SLC12A7, ABR, RERE, IGHMBP2, ZFAND2B, ADAM8, POLL, MFGE8, CCDC159, LIN37, RHPN1, LRRC37A, KMT2A, PIP5K1C, CAMK1, RTEL1, TTC24, RSRC2, TANK, ZNF512B, PHC2, FHIT, GSTK1, STX7, ITGA5, TSLIG3C, PAQR4, SLC17A9, TUG1, GPR137, FMNL2, KIF22, TMPRSS9, CORO7-PAM16, KANK3, HINT1, TMEM161A, METRN, TFPT, OSBP2, CRELD2, TSPOAP1, SERHL2, ZMIZ2, FCHO1, GCH1, PIGQ, MPPE1, ZBTB48, PHC1, MSH5, ANTKMT, PGS1, POLRMT, SIGLEC10, HLA-F, LETMD1, U2AF1L4, CFAP410, UBA7, IRAK4, NAA40, PIEZO1, MTA1, PARP6, RNF44, WDR5, TNF, POLR2G, GAA, THBS3, CTNND1, PIGV, SLC5A6, HMGB1, MIIP, BCL2L2-PABPN1, YJU2B, FAAH, RALGDS, NEURL4, EFHC1, RAD9A, TRMO, RASSF7, PSMA3, CHD2, TOP3B, WDR37, TTC14, AKIP1, APOL3, NFIC, STAT6, SYTL1, ATG16L2, COQ6, GUK1, MRPL52, XRCC3, USP34, PAN2, EPHX1, HACL2, ZNF706, CORO1B, UNC93B1, ATXN7L2, U2AF1, RHBDF2, ENTPD6, C1orf159, IFT122, TCTN1, ACSM3, RPL17, KLHL5, TTC32, AKT1, ATXN2L, CHPF2, MRPL23, HLA-DOB, MPV17, TRIM38, BTN3A3, TMEM25, IDI1, SRRM2, NICN1, AKAP8, IARS1, ZNF266, IRX1, ACYP1, FBXL15, SNX27, TMEM219, INPP5E, ITPA, UBE2E1, PILRB, IFI27L1, CYTH1, TBC1D9B, SAPCD1, DDX5, SLC75A1, EGFL7, ABTB1, HHEX, SYNGAP1, SMAGP, TMC8, IL18BP, AEBP1, MZB1, ZNF276, RASSF4, RHOF, AP5Z1, CHD9, ZNF83, UBE2G2, TM2D1, TMUB1, DDX20, SH3PXD2A, LTBP3, WDR45, FCGRT, DIS3L2, TRAPPC2, ARPP21, TSPAN32, FXR2, MRPL32, DXO, RNF166, ORAI3, PTOV1, TBKBP1, HMGXB3, SLC16A2, NRM, COG4, DCAF16, MPHOSPH9, NSMCE4A, ATAT1, ATG4B, POLG2, RPS2, RUBCN, SYCE1L, GPSM3, FBRSL1, FHIP2B, NECAB3, SRSF10, DELE1, ANAPC2, PARVG, PRPF38B, TRAPPC14, SLC23A2, ENOSF1, FANCG, GTPBP3, CCNL1, STIM2, ACAP3, HLA-DRB1, ARL10, NCBP2, MVP, TARBP2, INTS1, SARNP, PRC1, PPRC1, ENDOG, KLC1, FAM111A, TRMT1, ZNF692, FAM219B, OSGEP, RNMT, ACRBP, PITPNM2, C21orf58, GDF11, TSC22D3, TMCC2, ACTN4, OSBPL7, A1BG, CDK5RAP3, SNRNP70, UBA52, GEMIN7, OGFOD2, PIH1D1, ZNF70, TAOK2, TMEM138, NCAPD3, NR2C2, LSM7, EML3, IFT27, SLX1A, ZNF580, SMPD4, ZFTRAF1, GIGYF1, MCRIP2, GSTM2, ZNF274, TANGO2, GRAMD1A, AMMECR1L, PHYKPL, IGSF8, PDCD6IP, ABCA7, CLDND1, POLR2J2, TP53I13, ARHGEF1, ADAM15, REX1BD, LGALS9, TCF19, CIDEB, FLT3, M6PR, TBCD, TERT, NAGPA, DPEP2, EMC9, ITGB7, INO80E, THADA, TM7SF2, DHRS1, SH3BP5, P3H1, TTC13, UPF3A, CRYZL1, DUSP22, ZNHIT3, DGAT1, AGBL5, FAAP100, PIDD1, SAT1, NPLOC4, USP54, NFKBID, C5orf24, SH2B1, ARAF, PLCB2, MAN1B1, NME3, FYRD1, PPM1M, SGSM3, HCFC1R1, TCF3, SLC43A2, MGAT4B, MYO7B, SLC41A1, DGKQ, BUB3, TESK1, BAG6, GLI4, SERF2, CIRBP, PPOX, ZAP70, POU2F2, MTHFR, UBAP2L, PISD, PMF1-BGLAP, SLC26A6, GOLT1B, DHX38, CPNE7, ARPC4-TTLL3, TSSC4, WBP1, MATR3, PKMYT1, CLK2, ADCY3, STK11IP, ITGA4, AP3D1, TMEM243, SARS2, CC2D1B, HDHD3, NPIPA7, SLC37A4, RASA4, DUT, UBE4A, FBXL6, RAB24, IL3RA, SZT2, PIGL, IGFLR1, TRMU, MED23, SLC12A9, DNASE1L1, STX17, GTPBP2, TELO2, ABHD17A, HLA-DMB, HEXD, TGIF1, LGALS8, NDUFB1, AP1S2, TRAK1, MNT, SUGP1, EXOSC9, OXLD1, PGAP3, CDC16, SERPINB6, SUPT7L, PIGH, CEP164, FAABTP, ULK1, VAMP1, MEGF6, PHF19, PSD4, TRAF5, TRIM21, ADGRG5, PABPC1L, DOK3, TRAF7, PHF10, SIRAL2, PITRM1, CCS, SHANK3, HRAS, IKBKB, ADGRL1, CUZD1, INPP5D, MED25, TUBGCP6, ITGAM, STK32C, KLHL42, COA5, SEMA6C, VPS29, RPL10, P2RX1, WRAP73, COMMD3-BMI1, NOP2, CCNL2, SNED1, GPSM1, SKP2, MIB2, MZF1, CYBC1, OSER1, ATP2A3, CD19, EIF4A2, LDAF1, FASTK, EEF1D, NPIPB5, ANKRD36, RASSF1, ARSA, PAXX, SLC2A5, TMEM205, PTTG1, NIBAN3, LAIR1, PICK1, PIP4P1, ARMH1, GALNS, ENG, B3GAT3, IRF3, TYK2, MAN2C1, POU4F1, ACAA1, RPAIN, PLEKHG2, NFATC2IP, LRRC37A2, SLC25A37, CD37, CENPT, SH3GLB2, SEMA4B, SULT1A1, MVB12A, PVRIG, TSC2, TBC1D2B, CARD8, ETS2, PLA2G6, ARL16, CD46, CTSH, QSOX2, SAR1A, FAM216A, BCKDHB, RECQL4, ABCC10, PRR7, RASA4B, P2RX5, ANKLE2, EIF2AK3, DPP7, RUSF1, TRMT2A, NR4A1, PCED1A, NPIPB4, BORCS8-MEF2B, TCIRG1, DUSP2, YPEL5, MTERF4, MTMR4, CD27, FOSB, GPS1, SOCS2, NAT9, STARD3, ZNF195, KMT5C, RABL2A, OFD1, RBM25, CCDC88B, MSMP, MBD6, SYCE2, HSPG2, TAGLN2, PPP1R12C, CD47, STK25, SLC2A11, HK2, MYO15B, SLC31A2, HYOU1, DERL3, MDC1, DENND4B, SELENOO, PDE6B, CLDN15, MAX, HSPA8, PNPLA2, DGLUCY, CORO7, PER1, RNPC3, PGGHG, PHF7, HAGHL, HIPK3, COMMD6, C15orf40, HLA-DPB1, HDAC10, MAPK8IP3, CREBZF, MILR1, RXRB, CHTF18, SLC35E3, SAXO4, RBCK1, POFUT2, TNFRSF13C, PARP2, H2AZ2, RNF123, LRRK1, CCDC106, ZBTB44, CPSF1, ZNF646, GDI1, RBM6, LCN6, NME2, ZNF296, SLC27A3, NSMF, RSKR, LILRB1, TMEM91, ACY3, CSGALNACT2, TRIM27, MRPL37, TEPSIN, FHIP1B, CCDC14, LTB4R, CORO1A, TMEM44, TAF1C, WDFY2, TFIP11, MYL5, VAC14, DCAF8, IRF9, BRD9, IDUA, C20orf96, MFSD12, UBXN11, RNF10, SEC22C, EOLA2, WAC, UBTF, CLEC11A, PCID2, EDF1, TNFRSF14, PPIA, VPS45, IL16, AUP1, RFNG, NKAPD1, USP21, PREB, CIAO3, GPAT4, ARHGAP9, PPP1R3E, MELTF, COMMD4, PACS2, ZDHHC8, DALRD3, DIPK1B, NISCH, FES, CTC1, REEP4, NPIPA3, PLD4, PRKCZ, RUSC1, PIGF, SIPA1, RARA, CSF3R, NUDT14, POLD4, PRKAR1A, CHCHD10, MAP3K8, KXD1, MINK1, FASTKD4, DYNC1LI1, SLC25A36, CLEC2D, SLC29A1
